Paper: PMC11855010
Gene lists read by software from the paper's tables and supplementary files (Rummagene). Names were converted to human gene symbols, whatever the organism studied; row order is not kept.

Column: ijms-26-01450.nxml-Table_1-Primers
Genes (6): CDK4 CDK6 CDK1 MYC TRAF5 GAPDH
